Paper: PMC2367504
Source: Rummagene, which extracts columns of genes from supplementary tables. Genes are given as human symbols even where the study used another organism, and not in the table's order.

Column: 1753-6561-1-S1-S126.nxml--Unnamed_0
Caption: Analyses using GAW15-provided genotypes surrounding NFKB1 suggested an association between rs721**4**  Association analysis of REL using HapMap dataaCD40IL15IRF1JUNBSLC2A5VCAM1
Genes (12): BCL2A1 BIRC2 CD40 FAS IRF1 MYC NFKB1 NFKB2 REL RELA RELB SLC2A5

Column: 1753-6561-1-S1-S126.nxml--Phenotype
Caption: Analyses using GAW15-provided genotypes surrounding NFKB1 suggested an association between rs721**4**  Association analysis of REL using HapMap dataaCD40IL15IRF1JUNBSLC2A5VCAM1
Genes (6): CD40 IL15 IRF1 JUNB SLC2A5 VCAM1
